Paper: PMC11234640
Gene lists read by software from the paper's tables and supplementary files (Rummagene). Names were converted to human gene symbols, whatever the organism studied; row order is not kept.

Column: 12889_2024_19127_MOESM1_ESM.pdf-0-Gene
Genes (18): FILIP1, FER, DNAH10, HLX, TRIP11, ANKS1A, CDK6, MSC, FNDC3B, CPEB4, LEKR1, JUND, DNMT3A, SF3B4, PCSK5, NUCB2, KIF1B, PTHLH

Column: 12889_2024_19127_MOESM1_ESM.pdf-1-HMGA1
Genes (18): ADGRG6, NPR3, ADAMTSL3, EFEMP1, PHF20, PEPD, ACAN, DNM3, ZNRF3, ITGB8, SLC22A4, DIS3L2, ITGB6, ZNF423, HHIP, HOXC5, RSPO3, ITIH1

Column: 12889_2024_19127_MOESM1_ESM.pdf-2-GLT25D2
Genes (20): NFE2L3, ZBTB38, RYBP, GSDMC, PTCH1, LTBP1, ARFGEF2, MAP3K1, EDEM2, CABLES1, HDLBP, FBXW11, HLA-DRB1, SERPINH1, FGFR4, BMP2, MYO1F, ADAMTS17, SUFU, DOCK3

Column: 12889_2024_19127_MOESM1_ESM.pdf-3-ANAPC13
Genes (18): PRKG2, PTCH1, ADAMTS3, MEF2C, JAZF1, PPP2R3A, TMEM38B, MFAP2, SPAG17, LRRC36, GNA12, HMGA2, LOXL1, EZH2, HOXA11, HACE1, ACAN, LCORL
